Paper: PMC9523055
Gene lists read by software from the paper's tables and supplementary files (Rummagene). Names were converted to human gene symbols, whatever the organism studied; row order is not kept.

Column: 41598_2022_18997_MOESM4_ESM.xlsx-Hyperlipidemia-Unnamed_1
Caption: DEGs between DWC and T1DM with different complications have been identified and this includes 9**6**  Supplementary Tables
Genes (33): MAGEB4, FAM43B, OR2K2, OR52A5, GOLGA6L1, PTPRH, SPEM2, PRR19, MYH4, CCDC177, GOLGA6C, OR4M2, RDH8, STRC, GPR119, DUOX2, USP17L5, OR13C9, KRTAP9-3, IFNA4, OR11H12, SLC6A19, CLDN17, OR8K3, MST1R, AWAT1, SYT5, OR6P1, OR56B4, SLC38A3, FGFR4, TEAD4, MYH6

Column: 41598_2022_18997_MOESM4_ESM.xlsx-Hyperlipidemia-Unnamed_4
Caption: DEGs between DWC and T1DM with different complications have been identified and this includes 9**6**  Supplementary Tables
Genes (35): OR4C13, OR4K2, C10orf62, HPN, TAAR9, MMP13, CETN1, SPINK5, HSD3B1, TRAM1L1, VN1R4, OR2T6, OR4F21, OR2T27, RYR1, OR9Q2, OR4K15, IFNA17, OR5L2, GLUD2, FIMP1, SLC44A4, OR4K14, TTBK1, APLNR, PCK1, UGT1A8, OR52A1, OR4M1, OR5P2, MUC2, OR6C75, PURG, CLDN19, OR5AP2

Column: 41598_2022_18997_MOESM4_ESM.xlsx-Neuropathy-Unnamed_1
Caption: DEGs between DWC and T1DM with different complications have been identified and this includes 9**6**  Supplementary Tables
Genes (35): DUOX2, MAGEB4, P2RX6, SLC27A5, TEAD4, OR4F21, IFNA4, FBXW12, STRC, OR2T1, RCOR2, OXCT2, OR11H12, HRC, SLC38A3, CDH24, OR51D1, OR2M2, OR52A5, PPP3R2, RDH8, MMRN2, OR1L4, PALM3, CCDC177, MYH6, FAM43B, USP17L5, GOLGA8F, OR4M2, TM6SF2, STH, GOLGA6C, PRR19, OR56B4

Column: 41598_2022_18997_MOESM4_ESM.xlsx-Neuropathy-Unnamed_4
Caption: DEGs between DWC and T1DM with different complications have been identified and this includes 9**6**  Supplementary Tables
Genes (31): RYR1, OR51A4, PURG, MRC2, APLNR, FOXD4L6, OR52L1, OR9Q2, OR4K15, GPR32, GOLGA6L1, OR11H2, OR4M1, TTBK1, C10orf62, OR2T6, OR4C13, TAAR9, OR13H1, ARHGEF17, OR10T2, VN1R4, MST1, OR5P2, MUC2, OR6C75, CLDN24, CETN1, PRM1, OR52A1, OR4K14

Column: 41598_2022_18997_MOESM4_ESM.xlsx-Ketoacidosis-Unnamed_1
Caption: DEGs between DWC and T1DM with different complications have been identified and this includes 9**6**  Supplementary Tables
Genes (80): SLC6A19, TAAR8, OR56B4, OR1D2, ENTPD2, PALM3, KRTAP19-3, PCDHB13, SYT5, OR52A1, GPR32, KRTAP10-8, OR4C13, KRTAP9-3, SOX11, OR4D9, OR11H12, TM6SF2, AWAT1, OR51D1, KRT6B, MYH4, MYH6, USP17L5, OR10T2, OR4Q3, NPBWR2, KRTAP11-1, CCDC177, DUOX2, OR52A5, TSPAN1, SCGB2B2, OR51A4, ATP2B2, GOLGA8F, KPLCE, OR2M4, PRM1, ROBO3, GPHA2, IFNA4, MST1R, CLDN17, PPP3R2, GPR119, STRC, ARHGAP36, PRR19, OR8K3, GOLGA6L1, MAGEB4, FTMT, TEAD4, TAAR1, OR6P1, OR51T1, SLC38A3, KCNF1, SLC22A31, OR10W1, MMRN2, OR5H2, FAM43B, KRTAP19-6, VPREB1, PDIA2, H2AP, PACSIN3, CYP24A1, OR4M2, OTUD6A, RDH8, RCOR2, GARIN5B, STH, CCL26, GOLGA6C, MRC2, PTPRH

Column: 41598_2022_18997_MOESM4_ESM.xlsx-Ketoacidosis-Unnamed_4
Caption: DEGs between DWC and T1DM with different complications have been identified and this includes 9**6**  Supplementary Tables
Genes (81): MYRF, FOXD4, CLDN19, OR7C1, OR6C75, OR5AP2, SOWAHB, COMP, MAMSTR, MAS1L, HTR1D, OR4M1, TTBK1, CIDEC, ATP12A, KLHDC9, OR4K13, OR1A1, OR4F21, COL4A1, PRM3, OR5P2, HHATL, OR2T1, OR2F2, UBL4B, MUC2, PTPN5, SHBG, OR7G1, HES3, PURG, TAAR9, HSD3B1, APLNR, TRAM1L1, DMRTC2, OR2F1, GPR45, OR2M5, VN1R4, OR56B1, FIMP1, H2AC1, C10orf62, PYDC2, SPINK5, P2RY4, FOXD4L6, AQP8, NKAIN3, ACTN3, OR4K15, RYR1, MMP13, GABRA1, DQX1, OR1L1, FER1L5, OR5L2, OR2T6, SLC44A4, MTMR11, LRRC10B, CETN1, KRTAP5-5, TAS2R10, CCL21, OR1L4, CLDN24, PI15, OR2T27, OR14I1, OR10K1, C6orf141, CKMT1B, OR9Q2, GLUD2, YBX2, KRT16, OR4K14

Column: 41598_2022_18997_MOESM4_ESM.xlsx-Hypothyroidism-Unnamed_1
Caption: DEGs between DWC and T1DM with different complications have been identified and this includes 9**6**  Supplementary Tables
Genes (57): PPP3R2, OR8K3, OR51T1, SLC27A5, MMRN2, KRTAP9-3, RCOR2, TSPAN1, OR4M2, PTPRH, KRTAP19-6, MST1R, DUOX2, OR51D1, PALM3, SOX11, IFNA4, GPHA2, VPREB1, TEAD4, GPR119, P2RX6, PRR19, OR11H12, TM6SF2, OR56B4, OR4Q3, ADSS1, OXCT2, OR52A5, CCDC177, USP17L5, CLDN17, KPLCE, OR13C9, OR6P1, DCAF8L2, OR11H2, HRC, KCNF1, SLC22A31, SLC38A3, OR10W1, SCGB2B2, OR4D9, FGFR4, RDH8, CCL26, GOLGA8F, KRTAP11-1, OR5A2, GOLGA6C, PCDHB13, OR51A4, STRC, MYH6, MYH4

Column: 41598_2022_18997_MOESM4_ESM.xlsx-Hypothyroidism-Unnamed_4
Caption: DEGs between DWC and T1DM with different complications have been identified and this includes 9**6**  Supplementary Tables
Genes (59): OR4K14, OR56B1, OR52A1, TAAR9, OR2M5, KRTAP2-1, ATP2B2, RYR1, USHBP1, DRD5, CSH1, PLVAP, UGT1A8, TRAM1L1, SPINK5, OR6C75, FIMP1, SLC44A4, PCK1, PRM1, COMP, OR2T1, GABRA1, OR5P2, OR4S2, OR10G4, PURG, ENTPD2, DLL3, CCL21, OR2G3, OR4K15, SOWAHB, OR4K1, MST1, GPR32, OR2T27, OR2T6, CLDN19, OR1L4, OR4F21, OR4C13, UBL4B, TAS2R16, KRT6B, GOLGA6L1, TAS2R9, ARHGEF17, TTBK1, OR5L2, OR9Q2, VN1R4, CSHL1, CYP21A2, FOXD4L6, GLUD2, ACTN3, C10orf62, CLDN24

Column: 41598_2022_18997_MOESM4_ESM.xlsx-PCOS-Unnamed_1
Caption: DEGs between DWC and T1DM with different complications have been identified and this includes 9**6**  Supplementary Tables
Genes (54): OR52A5, OR6P1, KRTAP10-8, STH, SOX11, GOLGA6C, CYP24A1, FTMT, KRT39, OR51T1, OR51A4, PALM3, MST1R, MYH4, OR4M2, CLDN17, OR4Q3, OR52L1, OR51D1, SYT5, OR5H2, KRTAP19-3, DUOX2, SLC22A31, DCAF8L2, FAM43B, IFNA4, KRTAP9-3, PRR19, GOLGA8F, F2, PDIA2, SLC38A3, TEAD4, AWAT1, MMRN2, OR52A1, OR8K3, ATP2B2, SLC6A19, SPEM2, RDH8, KRTAP4-5, OR4C13, STRC, PCDHB13, CCL19, MAGEB4, CDH24, PTPRH, OR11H12, OR10W1, USP17L5, SLC27A5

Column: 41598_2022_18997_MOESM4_ESM.xlsx-PCOS-Unnamed_4
Caption: DEGs between DWC and T1DM with different complications have been identified and this includes 9**6**  Supplementary Tables
Genes (55): MAMSTR, PRM3, DMRTC2, OR5AP2, H2AC1, OR6C75, VN1R4, OR4K15, P2RY4, IFNA17, CIDEC, PCK1, APLNR, CKMT1B, PURG, OR1L1, SPINK5, KLHDC9, OR2F2, GPR45, OR4K2, FIMP1, HSD3B1, PI15, OR1A1, PPP1R2B, OR2F1, OR2T12, MTMR11, OR10G4, CETN1, OR5L2, OR4K14, OR2T6, SHBG, OR7C1, OR4F21, OR4M1, MYRF, KRTAP2-3, NKAIN3, OR4K13, HES3, OR5P2, SLC44A4, GABRA1, PTPN5, OR10K1, SOWAHB, OR8G1, CLDN19, LRRC10B, TRAM1L1, RYR1, AQP8

Column: 41598_2022_18997_MOESM3_ESM.xlsx-Hyperlipidemia-Unnamed_1
Caption: As shown in Fig. 2, common DEGs between DWC and T**1**  Supplementary Tables
Genes (21): NME2, C10orf105, NODAL, TSNAXIP1, ORAI1, PON3, PDZD9, PDLIM1, PCDHGA2, FREM1, KIAA1549L, F3, LGALS16, GRK1, TMPRSS11D, TRDN, CLCA1, IGSF21, ZNF676, STEAP2, GRP

Column: 41598_2022_18997_MOESM3_ESM.xlsx-Hyperlipidemia-Unnamed_4
Caption: As shown in Fig. 2, common DEGs between DWC and T**1**  Supplementary Tables
Genes (23): AGR3, HMSD, SKIDA1, ZNF705G, IRX1, BCO2, C19orf44, GSDMC, HOXA3, KCNC3, NEURL1B, PRMT8, SLC2A7, SIAH3, MYO3A, QRFPR, LHX2, KIAA1614, TGIF1, MYL10, WNT8A, IGSF5, GFRA3

Column: 41598_2022_18997_MOESM3_ESM.xlsx-Neuropathy-Unnamed_1
Caption: As shown in Fig. 2, common DEGs between DWC and T**1**  Supplementary Tables
Genes (29): KCNC3, KIAA1549L, WNT8A, PDLIM1, CLCA1, PRKAR1B, VSX1, FHL1, F3, HOXA3, TRDN, IGSF5, LHX2, BEND7, SIAH3, BLCAP, TSNAXIP1, PON3, ESR2, GPR139, SCGB1D1, IGSF21, CNOT9, GRP, C19orf44, MROH2B, FREM1, ADGRL3, EDNRB

Column: 41598_2022_18997_MOESM3_ESM.xlsx-Neuropathy-Unnamed_4
Caption: As shown in Fig. 2, common DEGs between DWC and T**1**  Supplementary Tables
Genes (27): HMHB1, PRMT8, C1orf94, GFRA3, STEAP2, PRELP, NODAL, NOS2, AGR3, PARN, ZNF676, GSDMC, KCNH7, CFAP210, DYDC2, TMPRSS11D, INSYN2B, MYO3A, ORAI1, HMSD, NKAIN3, IRX1, KIAA1614, ZNF705G, C10orf105, MYL10, BCO2

Column: 41598_2022_18997_MOESM3_ESM.xlsx-Ketoacidosis-Unnamed_1
Caption: As shown in Fig. 2, common DEGs between DWC and T**1**  Supplementary Tables
Genes (19): TRDN, LARP4B, STEAP2, IGSF21, GPR139, IQCF3, PON3, PDZD9, CDKN2A, C20orf144, FREM1, GRP, CLCA1, PDLIM1, F3, C10orf105, GRK1, MROH2B, TSNAXIP1

Column: 41598_2022_18997_MOESM3_ESM.xlsx-Ketoacidosis-Unnamed_4
Caption: As shown in Fig. 2, common DEGs between DWC and T**1**  Supplementary Tables
Genes (20): HMSD, MINDY1, AGR3, SIAH3, GFRA3, STEAP1, PRDM12, QRFPR, ETS1, MYO3A, FHL1, ZBTB7C, IRX1, PRMT8, MYL10, CD59, KIAA1614, PRKAR1B, IGSF5, EDNRB

Column: 41598_2022_18997_MOESM3_ESM.xlsx-Hypothyroidism-Unnamed_1
Caption: As shown in Fig. 2, common DEGs between DWC and T**1**  Supplementary Tables
Genes (23): PDLIM1, IQCF3, NODAL, F3, CNOT9, CLCA1, KIAA1549L, TRDN, PON3, MBOAT4, PRMT8, ZNF676, TSNAXIP1, PRELP, GSDMC, PDZD9, C10orf105, GPR139, HOXC9, ORAI1, GRP, SCGB1D1, NOS2

Column: 41598_2022_18997_MOESM3_ESM.xlsx-Hypothyroidism-Unnamed_4
Caption: As shown in Fig. 2, common DEGs between DWC and T**1**  Supplementary Tables
Genes (25): BCO2, PARN, IRX1, C1orf94, EDNRB, SIAH3, KCNC3, TEKT4, ARHGDIA, FHL1, ZNF705G, VSX1, CUX2, DYDC2, AGR3, WNT8A, NSA2, MYO3A, NKX2-8, NEURL1B, GFRA3, KIAA1614, LHX2, HOXA3, NKAIN3

Column: 41598_2022_18997_MOESM3_ESM.xlsx-PCOS-Unnamed_1
Caption: As shown in Fig. 2, common DEGs between DWC and T**1**  Supplementary Tables
Genes (12): GRK1, IQCF3, ORAI1, LGALS16, KIAA1614, TMPRSS11D, HOXC9, THRSP, GRP, PDLIM1, TRDN, GRIA3

Column: 41598_2022_18997_MOESM3_ESM.xlsx-PCOS-Unnamed_4
Caption: As shown in Fig. 2, common DEGs between DWC and T**1**  Supplementary Tables
Genes (12): KCNC3, MINDY1, DOP1A, CUX2, GUCY1A1, EDNRB, MYO3A, ZNF705G, LHX2, RERGL, NEURL1B, BEND7

Column: 41598_2022_18997_MOESM1_ESM.xlsx-All_46_shared_genes-All_Shared_Genes; 41598_2022_18997_MOESM1_ESM.xlsx-NoComplications-All_Shared_Genes; 41598_2022_18997_MOESM1_ESM.xlsx-Hyperlipidemia-All_Shared_Genes; 41598_2022_18997_MOESM1_ESM.xlsx-Neuropathy-All_Shared_Genes; 41598_2022_18997_MOESM1_ESM.xlsx-Ketoacidosis-All_Shared_Genes; and 2 more
Caption: Supplementary Information 1
Genes (34): PRR19, OR5P2, OR4C13, OR52A5, NECTIN4, OR4M2, OR6C75, RYR1, PDLIM1, PPP1R1B, TRDN, OR2T6, SLC38A3, DPPA5, IFNA4, SPINK9, OR4F21, PURG, DUOX2, OR4C46, OR8H1, USP17L5, VN1R4, OR11H12, OR52A1, TEAD4, STRC, GRP, KIAA1614, GOLGA6C, OR4K15, RDH8, OR4K14, MYO3A

Column: 41598_2022_Article_18997.nxml--Upregulated_gene_name
Caption: to DWC, hyperlipidemia (5.28), neuropathy (3.79), ketoacidosis (5.20), hypothyroidism (3.79) and PCOS (5.20) (Table **4**)  Relative fold changes of upregulated genes in different patients’ groups with T1DM complications compared to healthy control groupNo complicationSPINK9aTRDNPVRL4MYO3AaPDLIM1KIAA1614GRP
Genes (7): NECTIN4, TRDN, MYO3A, PDLIM1, SPINK9, GRP, KIAA1614

Column: 41598_2022_18997_MOESM2_ESM.docx-0-Area_Under_the_Curve
Caption: Supplementary Figures
Genes (7): OR11H12, OR4K15, DPPA5, OR2T6, IFNA4, OR8H1, PPP1R1B
